Paper: PMC12638845
Gene lists read by software from the paper's tables and supplementary files (Rummagene). Names were converted to human gene symbols, whatever the organism studied; row order is not kept.

Column: 42003_2025_9013_MOESM1_ESM.pdf-0-Ctrl; 42003_2025_9013_MOESM1_ESM.pdf-0-Unnamed_3
Genes (7): PRR16, AIRIM, C12orf43, RRP8, PRR15, NIFK, ZC3H12C

Column: 42003_2025_9013_MOESM1_ESM.pdf-0-Ctrl_2
Genes (6): RRP8, PRR16, AIRIM, NIFK, PRR15, ZC3H12C
